Gene lists read by software from the paper's tables and supplementary files (Rummagene). Names were converted to human gene symbols, whatever the organism studied; row order is not kept.

Genes (620): ABCA2 ABCC6 ABCD4 ABHD12 ABHD2 ABI2 ABLIM1 ABLIM3 ACACA ACLY ACSF2 ACTG1 ACTR6 ADAM28 ADAMTS9 ADCY4 ADM AGAP3 AGBL3 AHI1 AKAP17A AKAP19 AKAP8L ALDH1L1 ALG13 ALKBH3 AMPD2 ANK2 ANKMY1 ANKRD10 ANKRD12 ANKRD33B ANKRD46 ANKRD9 ANKS3 ANO1 AP1G2 AP2S1 APOL4 APTX ARB2A ARFGAP2 ARHGEF25 ARHGEF3 ARID5A ARMCX5 ARMCX6 ASAP1 ASS1 ATAD3A ATF7IP2 ATG10 ATG4B ATP13A3 ATP6V0D1 ATRN ATXN1 ATXN3 BCAS3 BCAT2 BCL2L11 BCS1L BICD1 BLOC1S6 BRD8 BROX BSCL2 BTN2A1 C19orf47 C1QTNF7 C1orf116 C1orf159 C1orf54 C20orf96 C3orf18 C4orf33 CA5B CACNB2 CALD1 CAMK2B CAMK4 CAP2 CAPG CAPS2 CARD14 CASD1 CATSPER2 CAV1 CBR4 CC2D2A CCDC136 CCDC57 CCDC7 CCDC74B CCDC91 CCNDBP1 CCNH CCNJ CCT4 CD164 CD9 CDC14A CDC37 CDH23 CDH26 CDK10 CDK5RAP1 CDYL2 CELF1 CEP112 CGREF1 CHEK1 CIITA CINP CIRBP CLDND1 CLNS1A CLUL1 CNN2 CNOT8 CNP CNTNAP3 COA1 COBL COL6A3 COPS7B COQ10A COQ10B COX7C CPM CRAT CRELD1 CSAD CSF1 CSK CSPP1 CSRP1 CTBP2 CTNND1 CXADR CXCL12 CXCR6 CXorf38 CYB561A3 D2HGDH DAD1 DBNL DCAF8 DCTN3 DDIT3 DHRS4L2 DHX30 DIABLO DIDO1 DLG4 DLST DMKN DMPK DNAJB5 DNAJC18 DNAJC25 DNAJC27 DNASE1L1 DPF2 DSN1 DTNA DUOX1 DUOXA1 DUS1L DYNC1I2 DYSF ECT2 EEF1A1 EEF1D EIF2AK2 EIF4G1 EIF6 ELMOD3 ELP4 ELP6 EMC4 EMP2 ENDOV ENG ENOSF1 EP400 EPHA10 EPS8L1 ERGIC1 EVA1C EVC EVL EXOC7 EXOSC9 FAM111A FAM221A FAM228B FCGRT FDFT1 FES FGFR2 FKBP11 FLAD1 FMN1 FMO5 FN1 FNBP1 FOXP4 FXR1 GABARAPL1 GALT GARNL3 GGT1 GK GLYATL1 GLYCTK GLYR1 GMEB2 GMPPA GMPR2 GNG4 GNPDA1 GNS GPATCH2L GPM6A GPR161 GPS1 GPT2 GREB1L GSDMB GTF2H2C GYG2 GYS1 GZF1 HAT1 HDAC7 HDX HEATR6 HFE HGSNAT HIVEP3 HNRNPA2B1 HNRNPC HOMER3 HPN HSD11B1 HSPBP1 ICA1 IDUA IFT122 IGBP1 IKBKB IL17RC IL18BP IL5RA IMMP1L IMPA1 INPP4A INPP5F INTS12 IPO11 IPO5 IQSEC2 IRAK4 ISCU JKAMP KATNAL2 KCNAB1 KCNE3 KCNH8 KCNJ13 KCTD13 KDM3A KIFC2 KIFC3 KLHL7 KLK11 KRT15 LAMA3 LCORL LEPR LETMD1 LHPP LMO3 LRRC8B LRRFIP2 LTF LY6E LYRM1 MACROD2 MAD2L1 MAGI2 MAP4K4 MAT2A MAZ MBD3 MDM2 MED29 MEIS1 METTL22 MFSD6 MIPOL1 MKNK2 MLF1 MOB4 MPST MRPL4 MRPL52 MTA1 MTA3 MTFR1 MTFR1L MTHFD2L MTHFR MTMR14 MTRF1 MTSS1 MUC20 MYL6 MYOF NAA60 NABP1 NAF1 NAPA NASP NAV2 NBPF11 NDRG1 NEB NEIL1 NEIL2 NFIX NMNAT3 NMRAL1 NPIPB4 NR1H3 NR4A3 NSD1 NSG1 NSRP1 NUDT5 NUP62 NVL OBSL1 OGG1 ORMDL1 OSBPL1A OSBPL3 OSGEP OSMR P2RX4 PAK3 PALLD PARN PCDH18 PCSK7 PDCD10 PDLIM2 PDZD4 PER2 PFN2 PGR PHACTR4 PHLDB1 PHYKPL PI15 PI4KB PIGQ PIGV PLAGL1 PLEKHG5 PLEKHM2 PLEKHS1 PLXNB3 PLXNC1 PML PNKD PNKP PNPLA7 POC1B POLI POLL POLR2G POMT1 POPDC2 POTEF PPA2 PPARD PPARG PPFIA2 PPIL2 PPOX PPP3R1 PPRC1 PREPL PRICKLE1 PRKAG2 PRKAR1A PRKCZ PRMT2 PROM2 PRR13 PSD3 PSMG3 PTGS1 PTK2 PTK2B PTRH2 PXK R3HDM4 RAB7A RAD51D RALGDS RALGPS1 RANBP3 RAP1A RAPGEF4 RASGEF1B RASSF7 RBFOX2 RBM14 RBM17 RBM5 RBP7 RBPMS RCAN1 RDH11 RDH13 RELA REPS2 REXO2 RGS12 RHOBTB1 RHOC RIMS2 RNF166 RNF167 ROGDI RPL31 RPL35 RPS3A RPS9 RSU1 RTKN2 RTN4 RUFY1 RUNX1T1 S100A13 SAMD13 SCML1 SCRIB SCYL1 SDCBP SEC22C SEC24B SEC31A SEC62 SERHL2 SERPINA1 SETD5 SGK1 SH2B1 SH3YL1 SHROOM4 SKIL SLC15A4 SLC16A1 SLC25A16 SLC25A26 SLC25A45 SLC26A5 SLC35F6 SLC35H1 SLC39A1 SLC3A2 SLC5A6 SLC9B2 SLFN12 SLTM SMARCA2 SMARCE1 SMC4 SNRNP70 SNRPB2 SNRPD3 SNW1 SNX27 SOCS2 SORBS1 SORBS2 SPAG5 SPATS2L SPEG SPIDR SPIN1 SPOCK3 SS18 ST3GAL3 ST7L STAG1 STAU2 STXBP6 SULT1A1 SUSD1 SVEP1 SVIL SYNE2 SYNGR1 SYTL4 TAF1C TAMM41 TANC1 TARBP2 TBC1D22A TBC1D25 TBC1D32 TBC1D8B TBCB TCAIM TCEA1 TCF4 TCF7L2 TEFM TGIF1 THAP6 THRA TIMM23B TIMM9 TLE3 TM4SF1 TMBIM6 TMEM107 TMEM150A TMEM161B TMEM164 TMEM175 TMEM205 TMEM208 TMEM218 TMEM232 TMEM237 TMEM53 TMEM59 TMUB2 TMX2 TNFSF13 TNIK TP53I3 TPM1 TRIM16 TRIP10 TRIQK TRNT1 TRO TRPC4 TRPM6 TTC14 TTC23 TTC39A TTLL11 TTN TUBD1 TULP4 UAP1L1 UBA52 UBAP2 UBE3B UBXN11 UGP2 UIMC1 UNC50 UNK UNKL URGCP USP10 USP3 USP45 USP8 VPS8 VWA5A WDR4 WDR45 WDR48 WDR90 WIZ WNT2B WWOX XAF1 YIPF5 ZBTB38 ZCCHC9 ZDHHC3 ZEB1 ZFPL1 ZNF133 ZNF154 ZNF160 ZNF169 ZNF17 ZNF239 ZNF292 ZNF302 ZNF331 ZNF334 ZNF346 ZNF397 ZNF423 ZNF444 ZNF544 ZNF571 ZNF573 ZNF585A ZNF596 ZNF611 ZNF638 ZNF655 ZNF671 ZNF7 ZNF707 ZNF711
Column: 41698_2025_817_MOESM3_ESM.xlsx-Black_high-grade_tumor_vs_TAN-symbol

Genes (1144): AASS ABCA2 ABCB8 ABCC3 ABCC5 ABCC6 ABCD3 ABHD12 ABHD17A ABHD2 ABI2 ABI3BP ACACA ACAP1 ACIN1 ACOT8 ACP1 ACSL4 ACTG2 ACTR10 ACTR6 ACVR1 ACYP1 ADAM15 ADAMTS9 ADAMTSL4 ADCK5 ADCY1 ADCY4 ADCY6 ADM ADPGK AFF3 AGAP3 AGBL3 AGL AGPAT3 AGPAT4 AGTR1 AIMP2 AKAP1 AKAP10 AKAP19 AKAP5 AKAP9 AKT1 ALDH1A3 ALDH1L1 ALG9 ALS2CL AMPD3 AMZ2 ANKAR ANKRD11 ANKRD46 ANKRD49 ANKRD65 ANKRD9 ANKZF1 ANO4 ANXA11 ANXA6 AP1G2 AP3M2 APBB3 APOBEC3F APOL4 APTX ARFGAP2 ARHGAP28 ARHGAP30 ARHGAP39 ARHGEF25 ARHGEF3 ARHGEF9 ARID1B ARID5A ARMC5 ARMC6 ARMCX5 ARRDC1 ARVCF ASAP1 ASB8 ASS1 ASXL3 ATF2 ATF3 ATG16L2 ATL3 ATMIN ATP11A ATP2A1 ATP2B1 ATP2C1 ATP6V0A1 ATP6V0B ATP6V0D1 ATP6V0E2 ATXN1 ATXN2 ATXN2L ATXN3 B4GALT2 B4GALT4 B9D1 BACE1 BAIAP3 BAZ2A BCAS4 BCAT1 BCAT2 BCL2L11 BCL2L12 BCL2L13 BCL6 BCS1L BEX2 BICD1 BIN1 BIN3 BLNK BLOC1S6 BLVRB BMF BMP1 BNIP3L BRCA1 BRD8 BRD9 BRPF3 BTN2A1 BTN2A2 C19orf12 C19orf25 C1QTNF6 C1orf159 C1orf54 C20orf96 C4orf33 C5orf63 C6orf52 C8orf34 CAAP1 CAB39 CACNA1D CACNA2D1 CACNB3 CADM1 CALCOCO1 CALCOCO2 CALU CAMK2B CAPS2 CARD8 CARF CASP3 CATSPER2 CATSPERG CAV1 CBR4 CC2D2A CCDC106 CCDC112 CCDC117 CCDC136 CCDC138 CCDC14 CCDC24 CCDC57 CCDC7 CCDC74A CCDC74B CCDC91 CCNDBP1 CCNH CCNL1 CCNT2 CCSER1 CD44 CD9 CDC14A CDH23 CDH26 CDK12 CDK19 CDK5RAP2 CDYL CDYL2 CEACAM1 CELF1 CENPP CENPT CEP120 CEP57L1 CERS5 CETN3 CGGBP1 CGREF1 CHCHD7 CHP1 CHRD CHTF18 CIITA CIRBP CLEC2D CLIP3 CLOCK CLSTN3 CMC2 CNEP1R1 CNN1 CNN2 CNOT2 CNOT8 COA1 COASY COBL COG6 COL6A3 COLGALT2 COMMD6 COQ10B COX6C CPA6 CPEB4 CPM CPNE2 CPNE4 CPSF6 CRELD1 CREM CSAD CSDE1 CSF1 CSF2RA CSK CSRP1 CTBP1 CTDNEP1 CTIF CTNND1 CUL2 CUX1 CXCR6 CXorf38 CYB5R3 CYP2R1 CYP3A5 CYP4F11 D2HGDH DAG1 DAPK2 DAZAP2 DCAF8 DCAKD DCN DCTD DCTN3 DCTN6 DCUN1D5 DDIT3 DDX19A DDX19B DDX42 DDX55 DECR1 DFFB DGUOK DHRS12 DHRS4L2 DHTKD1 DHX30 DIABLO DIO2 DIS3L2 DLG1 DLG4 DMKN DMPK DMTF1 DNAJA4 DNAJB5 DNAJC25 DNAJC6 DNASE1 DNASE1L1 DNHD1 DNM1L DPAGT1 DRC8 DRG2 DSN1 DTNA DUOX1 DUOXA1 DUS1L DUS4L DUSP14 DUSP4 ECHDC2 EED EEF1A1 EEF1B2 EEF1D EHBP1L1 EIF2AK2 EIF3L EIF4G1 EIF5 ELF3 ELMOD3 ELP2 EMP2 ENDOV ENG ENO2 ENOSF1 ENPP3 EPB41L2 EPB41L3 EPN3 EPS8L1 EPS8L2 ERBB4 ERGIC1 ERLIN2 ERRFI1 ESYT2 EXD2 EXO5 EXOC7 EXOG EXOSC9 FADS1 FADS3 FAH FAM131A FAM221A FAM228B FAM3A FAM3D FAR1 FAXDC2 FBF1 FBN2 FBP1 FBXL8 FBXO41 FCGRT FCHSD1 FDFT1 FES FGGY FHL1 FIGNL1 FKBP11 FKBP4 FLAD1 FLNB FMNL3 FN1 FNBP1 FNTA FOXO3 FOXRED2 FTH1 FUT8 G6PC3 GABARAPL1 GAK GANAB GBP3 GGCT GGT1 GJC1 GLUL GLYATL1 GLYCTK GLYR1 GMEB2 GMPPA GMPR2 GNB2 GNG2 GNG4 GNPDA1 GOLGA3 GOLGA8B GPAM GPATCH2L GPHRA GPR137 GPR161 GPRIN2 GPS1 GSE1 GSTZ1 GULP1 HARS2 HAT1 HAUS1 HAUS5 HAX1 HBS1L HCFC1R1 HCLS1 HDHD3 HFE HGF HGSNAT HIC2 HIVEP3 HM13 HMCN1 HMGA1 HMGN1 HMOX2 HNRNPA1 HNRNPA2B1 HNRNPLL HOMER3 HOOK2 HP1BP3 HPN HSD17B4 HSPB7 HSPBP1 HYAL2 IDUA IFI27L1 IFI44L IFT140 IFT56 IKBKB IKZF2 IKZF4 IL13RA1 IL17RC IL31RA IL6ST IL7 ILK IMMP1L IMPA2 IMPDH1 ING3 INHBA INO80C INO80E INPP5F INTS12 INTU IP6K2 IQCC IQCE IQCH IRAK4 IRF3 IRF7 ISCU ITPR1 ITPRIP JKAMP JUP KALRN KANK2 KCNC2 KCNJ13 KCTD13 KCTD15 KCTD6 KEAP1 KHDRBS3 KIAA0319L KIF12 KIF9 KIFC3 KLHL13 LAMA3 LAMTOR2 LARP1B LDB2 LDHA LETMD1 LGALS3BP LHPP LIG1 LIG4 LIMCH1 LIMS2 LMBR1 LMBR1L LMCD1 LMO3 LMO4 LMO7 LPAR2 LPGAT1 LRRC37B LRRC49 LRRC8B LRRFIP2 LSM5 LY6E LYNX1 LYRM2 LYSMD4 LZTFL1 MAD2L1 MAD2L2 MAFF MAFG MAGI2 MAP2K3 MAP3K12 MAP3K8 MAP4 MAP4K2 MAP4K4 MAPT MATR3 MAZ MBD1 MBD3 MCF2L MCTP2 MCU MDH1 MEIS1 METRN METTL3 METTL6 MFSD12 MFSD8 MGRN1 MICAL2 MIF4GD MIPOL1 MITD1 MKNK2 MLF1 MLST8 MOB3C MOCS1 MON1B MPPED2 MPST MRPL4 MRPL55 MT1E MT1G MTA3 MTHFR MTRF1 MUC12 MUC20 MVP MYB MYBPC1 MYD88 MYL6 MYO6 MYOF NAA60 NABP1 NARF NASP NAT9 NBEA NBPF11 NBPF15 NBPF20 NDRG2 NDUFAF6 NDUFV1 NEDD4 NEIL2 NEK10 NEK3 NF2 NFATC4 NFIC NFIX NFRKB NFYC NIF3L1 NISCH NKIRAS1 NME6 NMNAT3 NMRAL1 NMRK1 NPIPB4 NPRL3 NQO2 NR2C2 NR4A2 NR4A3 NREP NRG1 NRP1 NRP2 NRXN3 NSD1 NSG1 NSMAF NSMCE1 NSRP1 NT5C NUDT16L1 NUDT18 NUMB NUP62 NXPE3 OBSL1 OCIAD1 ODF2L OGG1 ORMDL1 OSBP2 OSBPL6 OSGEP OSMR P2RX1 PABPN1 PACSIN2 PAK3 PALLD PAPLN PAQR3 PAX9 PCBP4 PCCB PCMT1 PDE2A PDE4D PDE4DIP PDE8B PDE9A PDZD4 PDZRN3 PES1 PEX11A PEX16 PFKM PFN2 PGAP2 PGM2 PHB2 PHF21B PHLDB1 PHLDB2 PHYKPL PI15 PIAS3 PIEZO2 PIGC PIGG PIGH PIGQ PIGV PIK3C3 PINX1 PIP4K2C PIP5K1C PITPNM2 PLA2G4C PLA2G4F PLAGL1 PLCB2 PLCL2 PLCXD1 PLEKHA1 PLEKHA7 PLEKHM1 PLXNB1 PLXNB3 PMF1 PML PMS1 PNKD PNKP POC1B PODN POLI POLL PON2 POR POU6F1 PPARG PPCDC PPHLN1 PPIL2 PPP1R8 PPP1R9A PPP2R5C PPP6R3 PPRC1 PREPL PRKACB PRKAR1A PRKCZ PRKD2 PRMT2 PRMT5 PROM2 PRPF40B PRR13 PSD3 PSIP1 PSMA6 PSMC5 PSME1 PSMG3 PSMG4 PSTK PTK2 PTK2B PTK7 PTPN3 PTPN6 PTPRE PTPRT PTPRZ1 PTRH2 PUS1 PXK QKI QTRT1 R3HDM4 RAB11FIP1 RAB1A RAB3IP RABL2B RAD21 RALGDS RANBP1 RANBP10 RANBP3 RAP1A RAP1B RAP1GAP RAPGEF6 RAPGEFL1 RARB RARG RASAL2 RASEF RASSF7 RASSF8 RBCK1 RBM14 RBM5 RBMX RBPMS RC3H2 RCAN1 RDH10 RDH13 RDX REC8 RECQL5 RELA REPS2 RER1 REV1 RFC2 RFC5 RFPL2 RGN RGS12 RHOBTB1 RHOC RHOD RHOT1 RHOT2 RIC8B RIMS1 RIMS2 RMDN2 RNF121 RNF166 RNF167 ROGDI RPA2 RPE RPGR RPL10 RPL21 RPL29 RPL31 RPL35 RPL36 RPS15 RPS3A RPS6KC1 RPS9 RRM2B RRP8 RSRC1 RTN4 RUFY1 RUNX1T1 RWDD3 S1PR3 SACM1L SAFB2 SALL3 SAMD13 SARNP SCAP SCFD1 SCML1 SCYL1 SDCBP SDHD SEC13 SEC22C SEC31A SEC62 SEMA3F SENP8 SERHL2 SERPINA1 SESN1 SETD5 SGK1 SH2B3 SH3YL1 SHROOM1 SHROOM4 SIAH1 SIPA1 SIRAL2 SIRT1 SIRT3 SKIL SKP2 SLC12A4 SLC14A1 SLC15A4 SLC16A3 SLC16A7 SLC25A14 SLC25A16 SLC25A17 SLC25A23 SLC25A26 SLC25A29 SLC25A37 SLC25A45 SLC26A11 SLC26A4 SLC26A6 SLC27A1 SLC27A2 SLC35A1 SLC39A1 SLC39A13 SLC43A1 SLC43A2 SLC44A1 SLC45A4 SLC9B2 SLCO3A1 SLFN12 SLMAP SMAD9 SMARCA2 SMC4 SMIM8 SMN1 SMPD4 SNAP91 SNAPC5 SNPH SNRNP70 SNTB1 SNX19 SNX5 SOCS2 SORBS1 SORBS2 SORBS3 SOX5 SOX6 SP140L SPAG1 SPATS2L SPEG SPHK2 SPSB2 SREBF1 SRRT SRSF11 SRSF5 SRSF6 SRSF7 SS18 SSPN SSR2 SSX2IP ST3GAL4 ST3GAL6 ST7L STAG1 STAG3 STAMBP STAU2 STXBP2 STXBP6 SUGP2 SULT1A1 SUPT20H SV2B SVIL SYMPK SYNE1 SYNE2 SYNGR1 SYT16 SYT17 SYTL2 SYTL4 TAB3 TADA2B TAF1C TAMM41 TARBP2 TBC1D22A TBC1D32 TBC1D7 TBC1D8B TBCA TCAIM TCEA1 TCEAL4 TCF3 TCF4 TCF7 TCF7L2 TCIRG1 TCP1 TDRD7 TEAD2 TEFM TEX264 TGIF1 THAP6 THOP1 THRA THRB THYN1 TIMM17B TIMM23B TIMM9 TK2 TLE2 TM2D1 TM2D3 TM4SF1 TM9SF1 TMBIM4 TMBIM6 TMC5 TMCO6 TMEM106A TMEM107 TMEM144 TMEM150A TMEM161B TMEM175 TMEM201 TMEM205 TMEM234 TMEM237 TMEM25 TMEM26 TMEM53 TMEM68 TMEM8B TMTC4 TMX2 TNC TNFAIP8 TNFSF13 TNFSF4 TNK1 TOMM5 TOP6BL TP53I3 TP63 TPK1 TPM4 TPP1 TPRA1 TRA2A TRADD TRAP1 TRAPPC2L TRIM13 TRIM69 TRIQK TRIT1 TRMT13 TRNT1 TRPM6 TSKU TSPAN14 TSPAN3 TSPAN4 TTC12 TTC14 TTC23 TTC3 TTC39C TTLL11 TTLL3 TTLL7 TUBA1C TUBB6 TUBE1 TUBGCP2 TULP4 TXNL4A TXNRD2 UAP1L1 UBA52 UBAP2L UBB UBE2D3 UBE2F UBE2G2 UBE2J2 UBE3B UBE3D UBXN4 UCKL1 UGGT1 ULK3 UNC119 UNC50 USP14 USP28 USP3 USP45 USP54 VEGFA VEZT VIPAS39 VPS26A VPS8 VRK3 VWA5A VWDE WDR33 WDR41 WDR6 WDR81 WDR90 WIPF1 WNK1 WRAP73 WWC2 XAF1 XRCC3 XRRA1 YAF2 YIF1B YIPF1 YIPF5 YPEL3 YPEL5 YWHAE ZBTB7B ZC3HC1 ZCCHC17 ZCCHC9 ZDHHC16 ZDHHC24 ZEB1 ZFPL1 ZKSCAN1 ZKSCAN3 ZMIZ1 ZNF107 ZNF133 ZNF142 ZNF154 ZNF160 ZNF17 ZNF19 ZNF195 ZNF211 ZNF226 ZNF233 ZNF239 ZNF266 ZNF275 ZNF280D ZNF30 ZNF302 ZNF331 ZNF334 ZNF337 ZNF345 ZNF385B ZNF398 ZNF407 ZNF438 ZNF480 ZNF506 ZNF548 ZNF559 ZNF585A ZNF587 ZNF594 ZNF596 ZNF611 ZNF619 ZNF638 ZNF644 ZNF655 ZNF667 ZNF671 ZNF691 ZNF692 ZNF696 ZNF700 ZNF711 ZNF738 ZNF76 ZNF765 ZNF774 ZNF783 ZNF786 ZNF791 ZNF83 ZNF839 ZNF846 ZNF880 ZSCAN31 ZSWIM7
Column: 41698_2025_817_MOESM3_ESM.xlsx-Black_low-grade_tumor_vs_TAN-symbol

Genes (1459): AASS ABCA10 ABCA2 ABCA5 ABCB8 ABCC10 ABCC3 ABCC5 ABCC6 ABHD12 ABHD17A ABHD2 ABHD3 ABI2 ABTB1 ACAA1 ACACA ACAP1 ACIN1 ACLY ACOT8 ACP1 ACP5 ACTR3B ACYP1 ADAM15 ADAM28 ADAMTS13 ADAMTS4 ADAMTS9 ADAMTSL4 ADCY1 ADCY4 ADD3 ADHFE1 AGAP3 AGBL3 AGL AGPAT4 AGTR1 AHI1 AIMP1 AIMP2 AKAP17A AKAP19 AKAP7 AKAP9 AKT1 ALDH1L1 ALG13 ALG3 ALKBH3 ALS2CL AMPD3 AMZ2 ANAPC5 ANGEL2 ANK2 ANKAR ANKH ANKLE2 ANKMY1 ANKRD29 ANKRD36 ANKRD39 ANKRD46 ANKRD49 ANKRD6 ANKS3 ANO4 ANXA11 AP1G2 AP3M2 AP5M1 APBB3 APOBEC3F APOL4 ARAP2 ARHGEF2 ARHGEF25 ARHGEF28 ARHGEF3 ARHGEF38 ARHGEF4 ARHGEF9 ARID1B ARID4B ARID5A ARIH2 ARL13B ARMC10 ARMC5 ARMCX5 ARPP19 ARRDC1 ARVCF ASAP1 ASPG ASS1 ASXL1 ATF3 ATF7 ATG12 ATL3 ATMIN ATOX1 ATP2B1 ATP6V0A1 ATP6V0A2 ATP6V0B ATRN ATXN2 ATXN2L AURKAIP1 B3GAT1 B4GALT2 B9D1 BAIAP3 BCAR1 BCAS3 BCAT1 BCAT2 BCL2L11 BCL2L12 BCL2L13 BCS1L BIN1 BIN3 BLOC1S6 BLZF1 BMF BMP1 BNC2 BNIPL BRCA1 BRD1 BRD8 BRD9 BRF2 BRPF3 BTN2A1 BTN2A2 C19orf25 C19orf44 C1orf159 C1orf54 C20orf96 C3orf18 C5orf63 C6orf132 C8orf34 CAB39 CACNA1C CACNA2D1 CACNB3 CACNB4 CALCOCO1 CALU CAMK2B CAMKK2 CAPN10 CAPRIN1 CAPS2 CARF CASP1 CASP3 CATSPERG CAV1 CBLB CBLC CBR4 CC2D2A CCDC106 CCDC112 CCDC125 CCDC136 CCDC14 CCDC154 CCDC171 CCDC18 CCDC24 CCDC57 CCDC7 CCDC74B CCDC85C CCDC88C CCDC90B CCDC92 CCK CCNDBP1 CCNH CCNL1 CCNT2 CCSAP CCSER1 CCSER2 CCT3 CD320 CD36 CD44 CD58 CD59 CD9 CDC14A CDH26 CDIPT CDK12 CDK19 CDK2 CDK5RAP2 CDYL2 CELF1 CENPP CENPT CENPV CEP290 CEP57 CEP57L1 CEP70 CEP85L CERS5 CETN3 CGREF1 CHCHD7 CHD1L CHP1 CIB2 CIITA CIRBP CLCN5 CLDN5 CLDND1 CLEC16A CLEC2B CLEC2D CLEC7A CLIP3 CLIP4 CLK4 CLOCK CLPB CLSTN3 CMC2 CMTM3 CNEP1R1 CNGA1 CNN1 CNN2 CNOT2 CNOT8 CNTN4 CNTNAP3 COA1 COBL COBLL1 COLGALT2 COMMD6 COPZ1 COQ10B COQ6 COQ7 COQ9 CORO1B COX10 COX6C COX7C CPA6 CPNE1 CPNE4 CRADD CRCP CRELD1 CSAD CSDE1 CSF1 CSK CSRP1 CTNND1 CUEDC1 CUL2 CXCR6 CXorf38 CYB561 CYB561A3 CYB561D1 CYB561D2 CYFIP1 CYP2R1 CYP4F11 CYP4F12 D2HGDH DAGLB DAPK2 DCAF13 DCAF8 DCAKD DCTD DCTN3 DCTPP1 DCUN1D4 DCUN1D5 DDB2 DDIT3 DDX17 DDX39A DDX52 DDX55 DECR1 DEF8 DENND2D DENND3 DGUOK DHRS12 DHRS4L2 DHX30 DIABLO DIO2 DIS3L2 DLG1 DLG2 DLG4 DMKN DMPK DMTF1 DNAH14 DNAJB2 DNAJB5 DNAJB6 DNAJC18 DNAJC24 DNAJC25 DNAJC4 DNASE1 DNASE1L1 DNHD1 DNMT3A DOCK8 DPY19L3 DRC8 DRG2 DTNA DTNBP1 DTWD1 DUOX1 DUS1L DUS4L DUSP14 DUSP28 DUSP4 DYRK3 DYSF DZIP1 DZIP3 EBAG9 ECHDC2 ECT2 EDA2R EDF1 EED EEF1B2 EEF1D EFHC1 EGFLAM EIF3B EIF3E EIF3L EIF4E2 EIF4G1 EIF5 ELF4 ELF5 ELMO2 ELMOD3 ELOF1 EMC9 EMP2 ENOSF1 EPB41 EPB41L3 EPN1 EPN3 EPS15L1 EPS8L1 EPS8L2 ERCC5 ERG ERGIC1 ERLIN2 ERMAP EVL EXD3 EXOC7 EXOG EXOSC1 EXOSC9 EYA4 EZH2 F10 FADS1 FADS3 FAH FAM111A FAM114A1 FAM114A2 FAM131A FAM216A FAM221A FAM228B FAM3A FAM3D FAR1 FAU FBF1 FBXL12 FBXL2 FBXL7 FBXL8 FBXO3 FBXO4 FBXW7 FDFT1 FES FGFR1 FGGY FHIT FHL2 FICD FIGNL1 FKBP11 FKBP4 FLAD1 FMN1 FMO5 FN1 FNBP1 FNTA FOSB FOXJ3 FOXO3 FOXRED2 FRMD6 FRYL FSAF1 FSD1L FUZ FXYD3 GABARAP GAK GALK2 GALNT7 GALT GAS6 GBP2 GCNT2 GCOM1 GEMIN4 GGA2 GGT1 GIGYF2 GLB1 GLYATL1 GLYCTK GLYR1 GMEB2 GMPPA GMPR2 GNB2 GNG2 GNG4 GNPDA1 GORASP1 GOSR1 GPATCH8 GPHRA GPR137 GPRIN2 GPS1 GPSM1 GRB10 GRB7 GREB1 GREB1L GSDMB GSE1 GTF2A2 GTF2H2 GTPBP3 GTPBP8 GUK1 GULP1 GYS1 GZF1 H6PD HACL2 HARS2 HAUS1 HAUS5 HBS1L HDAC7 HDAC8 HDHD3 HEATR6 HECTD2 HEMK1 HEXA HFE HGSNAT HIC2 HINT1 HIPK3 HIVEP3 HM13 HMBOX1 HMBS HMGA1 HMGB1 HMGN1 HNRNPA1 HNRNPA2B1 HNRNPLL HOMER3 HOOK2 HPN HSCB HSD11B1 HSD17B4 HSD17B6 HSPA14 HSPA9 HSPBP1 HYAL2 HYKK IDS IDUA IFI44L IFITM1 IFT140 IKBKB IKZF2 IL11RA IL16 IL17RC IL31RA ILK IMMP1L IMPA1 IMPDH1 ING3 INHBA INO80C INPP5F INPPL1 INTS12 INTS6 INTS9 INTU IP6K2 IQCC IQGAP2 IRAK1 IRF3 IRF7 IRX4 ISOC2 ITGAM ITGB1BP1 ITPRIP JKAMP JUP KALRN KANK2 KANSL2 KANSL3 KAT6B KCNAB2 KCNC2 KCNH2 KCNJ13 KCTD13 KCTD2 KCTD20 KCTD6 KCTD9 KDM3A KDM5C KHDRBS3 KIAA1958 KIF27 KIF9 KIFC3 KLC1 KLC2 KLHDC4 KLK11 KLK2 KRIT1 KRTCAP3 L3MBTL4 LAMB1 LAMTOR5 LARP1B LAT2 LCOR LCORL LDB2 LDB3 LDHA LEF1 LEMD2 LEPR LETMD1 LGALS3BP LHPP LIG1 LIG4 LIMCH1 LIMK1 LIMS1 LIMS2 LIN54 LMBR1L LMO3 LMO4 LMO7 LONRF1 LPAR2 LPGAT1 LRRC14 LRRC37B LRRC49 LRRCC1 LRSAM1 LSM5 LTBP3 LUC7L LUC7L3 LUZP1 LY6E LYRM1 LYRM4 LYRM9 LYSMD4 LYVE1 LZTS3 MACF1 MACROD2 MAGI2 MAP3K13 MAP3K7 MAP4 MAP4K4 MAP7D1 MAPK11 MAPT MAT2A MAZ MBD3 MBD4 MBP MBTD1 MCF2L MCTP2 MCU MDM2 MEN1 METRN METRNL METTL17 METTL21A METTL23 METTL3 MFF MFSD12 MGAT1 MICAL2 MICALL2 MICU3 MIPOL1 MIS12 MITD1 MKNK2 MLF1 MLH1 MLST8 MOB1B MOB3C MOK MORN1 MPPED2 MRPL34 MRPL4 MRPL43 MRPL49 MRPL55 MRPS28 MSL3 MSR1 MTA1 MTA3 MTCL2 MTHFD2L MTMR12 MTOR MTRF1 MTSS1 MUC12 MUC20 MYB MYBPC1 MYD88 MYEF2 MYL6 MYO1C MYO1G MYO6 MYO9B MYOF NAA16 NAA60 NADSYN1 NASP NAT9 NAV1 NBEA NBPF10 NBPF11 NBPF20 NCOA2 NDE1 NDRG1 NDRG2 NDRG4 NDUFB5 NDUFV1 NEB NECAB3 NEK10 NEK3 NEK8 NF2 NFATC2IP NFATC4 NFIC NFIX NFYC NHS NIN NISCH NKIRAS1 NKIRAS2 NLRX1 NME6 NMRAL1 NMRK1 NOD1 NOL10 NOL12 NOL8 NOSTRIN NOVA1 NPHP1 NPIPB4 NPRL2 NR2C2 NR4A2 NR4A3 NRG1 NRG4 NRP1 NRXN3 NSFL1C NSG1 NT5C NUDT16 NUDT16L1 NUDT2 NUDT5 NUMB NUP62 NUP85 NXPE3 OAS2 OBSL1 OCIAD1 ODC1 ODF2L OGFR OGG1 OLFM1 ORC4 ORMDL1 OS9 OSBP2 OSBPL3 OSBPL6 OSGEP OTUD4 PABPC1L PABPN1 PACSIN2 PAK3 PALLD PAQR4 PARP2 PARP3 PARP8 PAX9 PCBP4 PCCB PCGF2 PCK2 PCMTD1 PCSK7 PCYOX1L PDCD10 PDCD2 PDCD5 PDE4B PDE4DIP PDE8B PDGFB PDLIM2 PDPR PDXDC1 PDZD4 PDZRN3 PELP1 PEMT PEX11A PEX13 PEX16 PEX2 PFDN5 PFKM PFN2 PGAP1 PGAP2 PGM2 PHACTR4 PHB2 PHLDB1 PHLDB2 PHTF1 PHYH PHYHD1 PHYKPL PI15 PIAS3 PIGC PIGG PIGK PIGQ PIGT PIGV PIGX PIK3AP1 PIKFYVE PIP5K1A PKIB PKIG PLA2G2A PLAGL1 PLB1 PLCL2 PLD2 PLD3 PLEKHA1 PLEKHA7 PLEKHG4 PLEKHM1 PLEKHS1 PLOD2 PLXDC1 PLXNB1 PMF1 PML PMM2 PMPCB PNKD PNRC1 POC1B POLL POLM POLR2E POLR2G POLR2J3 POLR3D POMT1 POPDC2 POU6F1 PPA2 PPARG PPARGC1A PPCDC PPHLN1 PPIH PPIL2 PPM1M PPP1R13L PPP1R7 PPP2R1B PPP4C PPP6R2 PQBP1 PRDM10 PRELID2 PREPL PRKAB1 PRKACB PRKAG2 PRKAR1A PRKAR1B PRKCZ PRKD2 PRMT2IP PRMT7 PRPF40B PRR13 PRX PSD3 PSIP1 PSMA2 PSMA6 PSMC5 PSMD12 PSME1 PSMG4 PSTK PTAFR PTCD1 PTCD2 PTGS1 PTK2 PTK2B PTP4A2 PTPN3 PTPN6 PTPRA PTPRB PTPRC PTPRD PTPRN2 PTPRZ1 PTRH2 PUS10 QKI QTRT1 R3HDM2 R3HDM4 RAB11FIP1 RAB3IP RABGGTA RAD23A RAD51B RAD51D RAI14 RANBP1 RANBP10 RANBP3 RANGRF RAP1B RAP1GAP RAPGEFL1 RARG RASA1 RASAL2 RASEF RASGEF1B RASGRP2 RASSF7 RASSF8 RBCK1 RBM14 RBM23 RBM25 RBM38 RBM42 RBM48 RBM5 RBMX RBPMS RC3H2 RCAN1 RDH13 REC8 RECQL5 RELA REPIN1 REPS1 RER1 RERE RET REV1 RFC5 RFPL2 RGPD8 RGS12 RGS22 RHOC RHOD RHOT1 RIC8B RIMS1 RIMS2 RIN3 RMDN2 RNF166 RNF167 RNF38 RNF44 RNPC3 RNPS1 RPE RPGR RPL21 RPL29 RPL31 RPL35 RPL36 RPS15 RPS3 RPS3A RPS6KA3 RPS6KC1 RPS9 RRP8 RSU1 RTKN RTN4 RUFY2 RUNX2 RUSC1 RUVBL2 RWDD3 S100A13 S1PR3 SACM1L SACS SAFB2 SAMD13 SARNP SCAND1 SCAP SCFD1 SCLT1 SCRN2 SCYL1 SDHAF2 SDHC SDK1 SDK2 SEC14L2 SEC22C SEC31A SEC61A2 SEMA3F SEMA4D SEMA6D SENP8 SERHL2 SERINC2 SERPING1 SERPINH1 SETD4 SETD5 SETD6 SETMAR SF1 SGK1 SH2D3A SH3TC1 SH3YL1 SHROOM1 SIDT2 SIN3A SIN3B SIRT1 SKA2 SKIL SLAIN1 SLC14A1 SLC15A4 SLC16A3 SLC16A4 SLC16A5 SLC1A4 SLC25A14 SLC25A16 SLC25A17 SLC25A23 SLC25A26 SLC25A29 SLC25A45 SLC25A46 SLC26A4 SLC26A5 SLC26A6 SLC27A1 SLC27A2 SLC2A11 SLC35A3 SLC35B3 SLC35D4 SLC35F6 SLC37A2 SLC37A3 SLC38A11 SLC38A9 SLC39A13 SLC39A3 SLC43A2 SLC44A1 SLC4A7 SLC5A6 SLC67A2 SLC75A1 SLC7A2 SLC9B2 SLFN13 SLITRK4 SLTM SMAD9 SMARCA2 SMARCD3 SMC4 SMIM19 SMIM8 SMN1 SMPD4 SMUG1 SNAPC5 SNCA SNCAIP SNPH SNRNP70 SNRPN SNTB1 SNURF SNX19 SOCS2 SORBS1 SORBS2 SORL1 SP100 SP140L SPAG1 SPAG5 SPATA6L SPATA7 SPDL1 SPEF2 SPEG SPHK2 SPIDR SPOCK3 SPSB2 SQSTM1 SREBF1 SRRT SRSF11 SRSF2 SRSF3 SRSF5 SRSF7 SS18 SSBP4 ST3GAL3 ST3GAL4 ST3GAL6 ST7L STX16 STXBP5L STXBP6 SUGP1 SUGP2 SULT1A1 SUPT4H1 SVIL SYK SYNE1 SYNGR1 SYNGR2 SYNJ2 SYT17 SYT7 SYTL2 TAB2 TAB3 TADA2B TAF1A TAF1C TAMM41 TASP1 TBC1D10C TBC1D15 TBC1D32 TBC1D7 TBC1D8B TBCB TBCEL TBL1Y TCAIM TCEA2 TCF20 TCF3 TCF4 TCF7 TCIRG1 TCP1 TCP11L1 TDRD1 TDRD3 TDRD7 TEAD1 TEF TEFM TEX9 TFEB THAP2 THAP6 THNSL2 THRA THUMPD3 TIMM17B TIMM23B TIMM9 TJP2 TLE2 TM2D1 TM2D3 TMBIM4 TMBIM6 TMC5 TMC6 TMC7 TMCO6 TMEFF2 TMEM107 TMEM144 TMEM150A TMEM154 TMEM161B TMEM175 TMEM205 TMEM218 TMEM234 TMEM25 TMEM53 TMEM68 TMEM8B TMEM9 TMT1A TMUB2 TMX2 TNC TNFAIP8 TNFRSF19 TNFSF13 TNPO2 TNRC18 TOLLIP TOM1 TOMM5 TOP6BL TP53I11 TP53I3 TPM4 TPRA1 TRA2A TRAP1 TRAPPC2L TRAPPC4 TRDMT1 TRERF1 TRIM11 TRIM13 TRIM16 TRIM29 TRIP10 TRIP12 TRIQK TRMT13 TRNT1 TRPC4 TSEN2 TSKU TSPAN11 TSPAN14 TSPAN17 TTC12 TTC13 TTC14 TTC3 TTC39C TTC8 TTLL11 TTLL3 TTLL7 TTN TUBGCP2 TXNDC17 TXNL4A TXNRD2 UAP1L1 UBA2 UBA52 UBAP2 UBAP2L UBE2D3 UBE2E2 UBE2F UBE2G2 UBE2N UBE3A UBE3B UBE3D UBN1 UBR4 UBTF UBXN11 UBXN4 UCK1 UGP2 UIMC1 ULK3 UNC119 UNC50 UNK UNKL UPK3A UQCRB URGCP USP28 USP3 USP48 UTP23 VAV3 VEGFA VPS28 VPS29 VPS8 VPS9D1 VWA5A VWDE WDR11 WDR31 WDR33 WDR4 WDR41 WDR45 WDR55 WDR6 WDR90 WRAP73 WSB2 XAF1 XIAP XRCC6 XRRA1 YAF2 YIF1B YIPF1 YIPF5 YPEL3 YWHAE YY1AP1 ZBTB17 ZBTB35 ZBTB4 ZBTB7B ZCCHC7 ZCCHC9 ZDHHC16 ZDHHC24 ZDHHC4 ZEB1 ZFAND2B ZFAND4 ZFPL1 ZHX3 ZMAT1 ZMIZ1 ZMYM2 ZNF133 ZNF138 ZNF154 ZNF160 ZNF169 ZNF174 ZNF195 ZNF2 ZNF208 ZNF226 ZNF233 ZNF239 ZNF266 ZNF280D ZNF30 ZNF300 ZNF302 ZNF331 ZNF333 ZNF334 ZNF337 ZNF345 ZNF382 ZNF383 ZNF384 ZNF385A ZNF385B ZNF395 ZNF417 ZNF423 ZNF493 ZNF527 ZNF532 ZNF540 ZNF544 ZNF550 ZNF559 ZNF567 ZNF576 ZNF577 ZNF585A ZNF585B ZNF587 ZNF596 ZNF606 ZNF611 ZNF619 ZNF623 ZNF644 ZNF655 ZNF667 ZNF671 ZNF675 ZNF677 ZNF691 ZNF692 ZNF700 ZNF707 ZNF711 ZNF738 ZNF76 ZNF765 ZNF773 ZNF774 ZNF783 ZNF786 ZNF792 ZNF81 ZNF816 ZNF83 ZNF839 ZNF880 ZSCAN2 ZSCAN29 ZSCAN32 ZSWIM7
Column: 41698_2025_817_MOESM3_ESM.xlsx-White_high-grade_tumor_vs_TAN-symbol

Paper: PMC11779911 (part 1 of 3)
